Paper: PMC8032209
Gene lists read by software from the paper's tables and supplementary files (Rummagene). Names were converted to human gene symbols, whatever the organism studied; row order is not kept.

Column: cir-143-1502-s005.xlsx-46_TTN_circRNA_sequences-id
Genes (137): HNRNPAB ELAVL4 RBM42 KHSRP HNRNPH1 SRSF3 IGF2BP3 TIAL1 LIN28A HNRNPM DDX19B HNRNPK MSI1 PTBP2 DAZAP1 PABPN1 RBM41 ZRANB2 ZNF638 EIF4B NXF1 RBM3 SRSF10 PCBP1 PABPC5 HNRNPLL QKI CELF1 MBNL1 HNRNPA3 NOVA2 HNRNPA1L2 ENOX1 TIA1 CSTF2 CELF4 HNRNPA0 HNRNPH2 U2AF2 RBFOX1 RBM5 KHDRBS2 G3BP2 HNRNPCL1 ERI1 RBMX PABPC4 YBX2 HNRNPU ELAVL2 RBM24 CELF5 RBMS1 AGO2 TRA2B TUT1 HNRNPC SNRNP70 PABPC3 FMR1 SRSF7 SRSF9 NELFE NOVA1 HNRNPF HNRNPH3 ELAVL3 FXR1 SRP14 KHDRBS3 IGF2BP2 SF1 PABPC1 RBM46 MATR3 PUM1 CPEB4 CNOT4 RBMS3 HNRNPDL SFPQ YBX1 HNRNPA1 SSB SRSF5 A1CF ESRP2 FUS TRA2A SNRPA ANKHD1 NONO ZFP36 IGF2BP1 IGHMBP2 ZC3H10 AGO1 RBFOX2 RBM20 SYNCRIP HNRNPA2B1 EIF4A3 ZFP36L2 SNRPB2 RBM4 HNRNPL RBM28 PUM2 IFIH1 AKAP1 RBM8A ACO1 SRSF2 PPIE SRSF11 PTBP1 YTHDC1 SAMD4A CELF6 RC3H1 RBM6 G3BP1 KHDRBS1 RALY HNRNPD SRSF4 FXR2 TARDBP RBMY1A1 SART3 ZCRB1 SRSF6 CELF2 PCBP2 SRSF1 CPEB2 ELAVL1

Column: cir-143-1502-s005.xlsx-46_TTN_BSJ_sequences-id
Genes (39): HNRNPH3 LIN28A FXR2 HNRNPA2B1 MSI1 ZRANB2 HNRNPDL HNRNPH2 SRSF3 SRSF1 HNRNPF G3BP2 SRSF9 HNRNPA1 TIAL1 ZFP36 RBM46 SRSF10 SNRPA ELAVL2 PPIE TRA2B RBM5 KHSRP HNRNPH1 RBMX SRSF5 G3BP1 SRSF7 DAZAP1 FMR1 SRSF2 PUM1 SFPQ RBM3 IGF2BP2 TRA2A SRSF4 SRSF6

Column: cir-143-1502-s005.xlsx-TTN1_circRNA_sequence-id
Genes (144): CELF2 AGO1 SRSF9 PABPC4 RBMX TIA1 ELAVL3 MATR3 ZRANB2 ESRP2 HNRNPM ELAVL2 HNRNPA1L2 SRSF5 RALY PABPN1 HNRNPL KHDRBS3 HNRNPK CSTF2 SRSF2 CNOT4 HNRNPF QKI NELFE RBM20 HNRNPA1 RBM6 YBX1 HNRNPH2 PCBP2 SNRPB2 EIF4B SUPV3L1 KHDRBS1 SNRNP70 SRSF1 RBM8A CELF6 SRSF7 PABPC3 SSB HNRNPH3 IGF2BP3 ANKHD1 TRA2B PUM1 HNRNPAB SRSF11 ELAVL1 G3BP2 RBM46 HNRNPCL1 TRA2A KHDRBS2 ZFP36L2 RBFOX1 TARDBP RBM25 DDX19B ENOX1 TIAL1 SRSF6 HNRNPU HNRNPA2B1 HNRNPA3 MSI1 RBM14 SF1 PPRC1 ESRP1 IGF2BP2 PABPC1 SAMD4A FUS RBM28 RC3H1 ZNF638 RBFOX2 YTHDC1 PABPC5 YBX2 ZC3H10 FXR2 SRSF4 RBM42 HNRNPDL PTBP2 SRP14 G3BP1 TUT1 PTBP1 U2AF2 DAZAP1 CPEB2 SNRPA OAS1 LIN28A ERI1 NXF1 FXR1 CELF5 SYNCRIP RBMS3 HNRNPH1 CELF4 AKAP1 HNRNPD IGF2BP1 ZFP36 FMR1 RBMS1 NONO RBM41 RBM4 NOVA2 IGHMBP2 RBM24 HNRNPLL A1CF SFPQ ELAVL4 RIGI CELF1 RBMY1A1 ZCRB1 SRSF3 RBM5 PCBP1 NOVA1 AGO2 MBNL1 KHSRP RBM3 HNRNPA0 EIF4A3 ACO1 PPIE HNRNPC CPEB4 SART3 IFIH1 PUM2 SRSF10

Column: cir-143-1502-s005.xlsx-TTN1_BSJ_sequence-id
Genes (129): ELAVL1 HNRNPH2 SRSF6 HNRNPA1L2 SAMD4A CELF4 SYNCRIP RBM24 RBM41 ESRP1 MBNL1 HNRNPAB CELF6 ESRP2 PCBP1 CELF2 PABPN1 LIN28A YBX1 IGF2BP2 RBMY1A1 IGF2BP1 SSB HNRNPC HNRNPD A1CF YTHDC1 U2AF2 RBM5 RBFOX1 NONO SRSF7 HNRNPK HNRNPH3 SRSF11 HNRNPDL QKI RBM20 RBM46 ELAVL2 HNRNPM PPIE RBM4 TIA1 NOVA2 TIAL1 PABPC3 PUM1 FXR1 YBX2 AGO2 SNRNP70 SF1 HNRNPA1 ZNF638 G3BP1 ELAVL4 RBMS3 RBM42 PABPC1 ZRANB2 OAS1 FXR2 SNRPA HNRNPF ENOX1 CELF1 CPEB2 ERI1 ZCRB1 IGF2BP3 FUS RBM28 SRSF9 HNRNPCL1 CSTF2 KHDRBS1 RBM8A SRSF3 SRSF1 SRSF10 AGO1 DAZAP1 RBMS1 HNRNPA3 TRA2B ZFP36 SRSF4 HNRNPH1 ZFP36L2 ZC3H10 EIF4B NOVA1 FMR1 TARDBP HNRNPA2B1 MSI1 HNRNPA0 CELF5 RBMX ACO1 KHSRP HNRNPL PABPC5 PCBP2 RBM3 MATR3 RBFOX2 SART3 ANKHD1 KHDRBS2 SRSF5 PTBP1 PABPC4 ELAVL3 RC3H1 TUT1 CNOT4 G3BP2 IFIH1 HNRNPU TRA2A IGHMBP2 SFPQ PUM2 KHDRBS3 NELFE SRSF2 HNRNPLL

Column: cir-143-1502-s005.xlsx-linear-id
Genes (21): ZFP36 SFPQ SRSF10 PCBP1 TRA2A SRSF1 SRSF9 TRA2B SRSF2 FMR1 SRSF3 ELAVL2 IGF2BP2 HNRNPDL HNRNPA2B1 SRSF7 SRSF6 PPIE SRSF5 HNRNPA1 PCBP2

Column: cir-143-1502-s004.xlsx-circRNA_sequence-id
Genes (124): RBM42 HNRNPA2B1 PABPC1 YBX2 SSB PCBP1 PABPC4 SYNCRIP AGO1 RBM24 FMR1 MBNL1 PABPC3 ESRP2 ENOX1 TRA2A HNRNPDL TIAL1 RBM28 CSTF2 SART3 RBM5 A1CF YTHDC1 HNRNPK RBM4 PPIE SAMD4A QKI FXR2 RBMY1A1 AGO2 ERI1 SRSF2 TUT1 NONO KHSRP PABPC5 HNRNPC KHDRBS3 SRSF11 HNRNPA3 DAZAP1 RBMS1 ELAVL4 RC3H1 RBMS3 SRSF4 SRSF5 SRSF10 CELF2 CELF1 IGF2BP3 G3BP2 NOVA1 LIN28A HNRNPAB PCBP2 PABPN1 SNRPA HNRNPD NELFE SRSF7 FXR1 TIA1 RBM46 CELF4 ELAVL2 RBM6 HNRNPH2 RBFOX2 RBM20 ZCRB1 SRSF6 TARDBP SRSF1 SFPQ CELF6 IGHMBP2 PUM2 SNRPB2 NOVA2 FUS PTBP1 SNRNP70 RBMX EIF4B RBFOX1 ANKHD1 ELAVL1 HNRNPH3 HNRNPA1 SRSF3 ACO1 ZRANB2 KHDRBS2 ZFP36 HNRNPF IGF2BP2 PUM1 HNRNPH1 CELF5 HNRNPL MATR3 SF1 MSI1 NXF1 KHDRBS1 HNRNPM CNOT4 TRA2B ELAVL3 IGF2BP1 RBM3 G3BP1 YBX1 SRSF9 ZNF638 RBM41 SRP14 CPEB2 HNRNPCL1 HNRNPU HNRNPLL

Column: cir-143-1502-s007.xlsx-diff_exon_usage_analysis-Table_showing_the_results_of_the_differential_exon_usage_analysis_Only_exons_with_padj_0_06_are_reported_in_this_table
Genes (1439): TERF2 TSLIG2 ATP2A2 NLRP9 VWA2 PCSK7 PITPNA PRIMPOL ATG13 IDH3B DGKG PPP2R1B DZANK1 ERBB4 NCDN FKBP5 ANKS1B PPP1CB PDCD6IP TTC17 KIAA0825 TULP3 RBM8A PXN HMGCL GABRA6 LAD1 TPM2 DIXDC1 SCP2 DBT ST7L ATP7B NSD2 LRRC8C CBFA2T2 GRID1 PURG PPP1R1C CTTN CPSF4L ATG7 SENP7 RNF150 MIF4GD DCAF6 MTCH2 ADAT2 EPGN RPS6KA6 LTBP1 CFC1B TMED10 JMJD6 ACTN1 RNH1 MTUS1 SOCS7 TLR3 PELO ASXL1 TMEM63C MAGED1 MAT1A ZSCAN9 CNKSR2 C2orf68 NDUFA11 CDH12 ZBTB25 ARHGEF10L VAPA FGFR3 ZNF286A ASPH NPIPB15 PI4KB SSBP3 KIF20B TNRC6A PLXNA4 AKT2 VSNL1 BAIAP3 USP48 TNFRSF21 KIAA0319 UGGT1 DMAC2L BRSK2 PLTP ELMO1 CLGN RD3 FRA10AC1 GPR68 OAZ2 DONSON EVC2 KCTD17 LRP2BP H2BC18 ENTREP1 PLCB3 FLNB EHBP1 GOT2 SH2B1 ATP8B1 CDC14B ATP2B4 BAP1 EML4 BRI3 ZNF738 SSR1 BMP6 BAG6 POLR3H TXNL4A SRRM4 ERICH1 PPFIBP1 ADD1 NRP2 PDLIM3 CENATAC ABLIM2 HOPX TPGS2 DNAI1 BEND4 BRF1 HNRNPC CASC3 UNC13B TEAD4 RGS3 TJP1 USP28 NFX1 HMGN3 TIPRL FSD2 CALU ACYP1 SLC38A10 CEP350 TFB1M ALG9 RNASEH2B TSPAN10 CLIC5 SLX4 CLASP2 SEMA4B ABCA5 TSC2 RPL15 POLR2J2 TOR1AIP2 NECTIN2 IGF2 ABCC5 BCAR1 MYO5B DTNA WDSUB1 CP DNM2 MXRA8 POLE2 GRIK1 KBTBD12 MACIR SNCA ZNF280D PHF10 CCBE1 NFE2L2 XPO4 LHFPL1 KRT8 R3HDM1 SPPL3 ABI1 CCDC9 PALLD VRK3 EPOR LRRFIP1 DNAH11 KLHDC10 PGM1 SAP30L ATXN3 ZNF600 SBNO2 GFM1 MATCAP2 ABHD18 DVL3 GALNT15 BACH2 ITGAE ZNF229 RPL37 IFNAR1 TAOK3 SHANK2 VKORC1L1 GPR161 FBN2 AQP1 IPO13 PRDM2 SCN5A HLA-G UBR5 DHRS4 GLYR1 KATNAL2 ZNF561 EPHA5 TNNT2 MYO18A MYH9 KIF13A SON AGL HSPD1 RNF7 ACTA2 KLHL32 ARK2C DHRS4L2 LEMD3 AP2S1 ATP6V1C1 PIP5KL1 MLLT1 FBLIM1 DIP2A PHACTR3 ARMCX2 COL21A1 SACK1C NPC1 PARP1 LRP8 HLA-A DGKI GLS CCDC32 STRA6 CATSPERE TTN AK9 GNL1 LRPPRC PCDHA10 VXN GRK4 PTPRK COBL APLP2 RAPGEFL1 TRAK1 ETNK2 DIDO1 ZMYM3 IKBIP COPB2 RUVBL1 QRICH1 PDK2 STT3B ANK3 C6orf132 UNK POLR1D CYP4V2 TRHDE NUP98 SGSH SPTBN1 WASF3 GDF9 NHSL1 ANAPC1 DMD FREM1 ILDR2 MAP1S RUFY2 ST8SIA3 MEIS2 MYBPHL WDR33 NELL2 TNKS2 CTNS TPR ORC4 COA1 MID1 TCP1 TMEM125 MEGF8 MPRIP MXD4 MKKS ZNF680 ICE2 ATP5MC3 PTPRB C9orf72 LRRC37A2 FERMT3 TFRC LIMS2 ST7 AGAP3 NPDC1 AZI2 FAM13C HOOK2 GPATCH2 ARHGAP9 CORIN SNX1 TUBB6 CHD5 MAPK9 CAMK2B SLC25A14 VMA12 COL9A2 TUBGCP5 SPSB1 PRICKLE3 ATP5F1C EFHD1 NASP ATAD3C VPS13C CDC42SE2 SYNCRIP IGF2R PCF11 MTMR12 ATP6V1C2 ANKRD46 AGPAT5 LPCAT3 CYTH2 ITPR1 RBM25 NBAS MYPN CASZ1 DDX3X NOS1AP STAB1 RBFOX2 HFE NBPF1 MED12 N4BP1 MSRB3 C12orf43 NNT RGS5 EFHC2 ICA1 MED22 NBEAL2 RPL28 TIAL1 AKT1 DNAH17 PLEKHA1 SLC25A53 FMO2 HUS1 SERPINB9 KANK4 KBTBD3 OBSCN PKM MYH6 MAP6 PRKAA2 SMG7 BSDC1 SLA2 SLC30A3 PHYHD1 NMRK2 AIG1 ATXN1 NACA UGP2 SYT13 NPEPL1 BDNF BTBD9 MAGI2 SH3GLB1 CCP110 RMC1 CRTC1 TSPAN11 VPS13D RANBP3 SAAL1 SYNGR1 PPP1R18 PRPF38A ECH1 SYNPO2 THADA ARRDC2 WDR76 LDLRAD4 POMGNT1 TMCC1 ABCB8 SEPTIN6 SAMD4B TP53RK AGFG1 CELF2 AK3 HNRNPA1 MEF2A VCAN ZNF33B CYLD CHRD SBNO1 PLPPR4 FILIP1 TBX2 SPTAN1 MFAP3 PARVB ZNF143 FRAS1 MBNL1 HOOK3 ITGBL1 LIN28B FAM161A ABI2 SETD6 DMXL1 JADE1 TLCD4 BEST1 TMF1 CCDC50 SHISA9 PCBP2 PCP2 NEBL CRIPT RNF220 PVR CLSTN1 UBAP2 XDH ELP4 DEF8 IMMT SLC7A2 XYLT2 MLANA NPIPB11 CAB39L ERAP1 SYCP2 C2CD5 PHRF1 ADGRA1 ADAMTS17 ZNF326 SCNN1G SERINC2 ESYT3 LEPROTL1 APOBEC3F AJUBA SGSM2 WTAP ARL13A HEATR1 TJP2 MTMR10 CDH23 TMEM9B LRBA ZNF75D OSBPL1A YRDC NEK11 VPS41 GPANK1 CACNA2D3 CLTCL1 TM9SF3 FUBP1 PACS2 RNF123 NDP PHF20L1 SHROOM4 MACROH2A1 UBB SLC25A3 UTRN ALG2 RASAL2 TPD52L2 LRRC37A SLC66A1 PNPT1 HBS1L NEK7 WNK1 PREPL MYO16 ARHGDIB STN1 TMTC4 SMIM19 PRKAR1B FHL2 PDLIM7 GREB1L GLIPR1 ZNF346 TOR2A DNAJC21 TMEM87A RAB15 ZDHHC22 SCMH1 HIPK1 SLC39A12 KLC1 EFCAB7 JMJD8 ZNF322 PPFIA2 NOSIP EPC2 NAT10 ENY2 SORBS1 INKA2 ZDHHC15 SLC35B3 INAVA TRAPPC1 UCKL1 IL17RE CLN8 TLCD5 EMP3 GSE1 SRA1 PRR12 ASB1 MKLN1 C4orf46 FAAP100 TPRG1L RBMS2 CDK2AP2 FAM193B NUDT16 RALGPS1 ZNF431 DDR2 NAV2 FAM120B RTN3 EHD3 POLR2B FERMT2 MMS22L EPN1 ANKRD36B GFOD2 GBE1 WDFY3 HPS4 MYOM2 KCNK15 NIT1 LMO7 SBK1 SEC22C STRIP2 LRP1B SLC25A22 MCFD2 TACC2 DDX17 ZYG11A PIGF SNX4 FAM156A MYLK PSMB10 CTNNB1 ARF1 CNOT11 AVL9 ABLIM1 LUC7L2 KCNQ5 EMC10 SAFB PLEKHG4B VGLL4 C22orf15 SPNS2 HECW2 NRAP RELL2 EFCAB11 DPP9 CENPN LDB3 TNPO1 PRR19 BCCIP DMTF1 FN1 FHL1 UBR4 ITSN2 CCDC9B MAP9 ADGRE5 LRRFIP2 SCLT1 ITGB4 LAMB4 HMX1 ZNF285 SC5D CITED2 DLG2 TCERG1L ADI1 UPF1 SMAP1 ECHDC3 PSME4 CSDE1 KATNAL1 LNX1 MSH2 NAP1L4 PHF19 INF2 FGFR1 AFAP1 TMEM45B FLNC HIPK3 NR2E1 FBXW7 CCDC57 ALG1 INPP4A RBM23 CNTNAP3 SLITRK6 KY VIPR2 AARD XIRP1 PPIP5K1 ATF4 LMTK3 CFLAR C15orf40 GET1 MMEL1 CEMIP2 PAM SLC4A1AP KHDRBS1 SCAND1 NRN1 MACF1 EXO1 GRSF1 PFKFB2 MCM8 EPHA1 GTF2H5 EPHA4 PML RTN4 NMNAT2 EPB41L4B SYNRG DIPK1A RABGAP1L TECPR1 NUP93 SYMPK MLF1 AKAP11 IL17RB FER1L5 PPFIA3 TFEB PRSS23 SIRT5 TMEM87B FBXO22 PARVA KIFC1 RARA SLIT3 SLC3A2 CMBL ACBD5 LAMB3 FBXW2 ULK1 CLDND1 NOMO1 S100A13 VIRMA GCLM MLH1 GATA4 MRPL35 UCHL5 QKI DNAJB5 ZBTB41 SCN2A PTPRS SRCAP DHRS2 DOC2A ZBTB20 CDH8 CSNK1D TP63 COX20 TTC21A NR4A1 RAPGEF2 DST MAPK1IP1L ADAMTSL2 TMEM74B IRS1 MICAL2 NIPSNAP3B THAP4 NUMA1 EYA1 PSAP CDK13 ARHGAP45 ALS2 TNRC18 GRB2 CC2D2A NDUFB8 ZKSCAN5 EPS15L1 ANTXR1 TXNRD3 FLT1 CELF4 ZRANB3 ECT2L NCAPG DNPH1 GYS1 MCUR1 FKBP7 ENTPD1 SF3B1 CCNL1 CD47 PHYHIP SNX6 CHADL PHYHIPL MAGED2 MEI1 FRRS1 MAP4 FBXL12 PPP1R12B AP3S2 TARDBP CREM PCGF3 ACOT2 SLC26A9 CAND1 MYEF2 TYW1B IFT74 ULK3 ATP5IF1 MFGE8 NDUFA2 CCDC81 PRX NAP1L1 FLII RPL36A CDH18 MDN1 ANKRD6 MBD1 LMO4 PIGO RBMX HSBP1 CELSR3 NMNAT1 PDE3A HMGCS1 EOLA1 RAB11A MOBP OXA1L BBS7 SLC25A29 KIF22 CSNK1E TMEM178B ACTR2 LMNA TBC1D4 UBAP2L REPIN1 TVP23A SREBF2 CYREN MTMR7 PLAAT3 ZNF232 CUX1 PIK3R4 FRMD3 ABCA7 PHLDA1 RTBDN ADCY3 UMPS FUS GABRA2 DCUN1D5 DDR1 XKRX PDLIM5 ITSN1 MYO1B PDE10A ZFTA CUBN MAPK8IP3 SLC27A2 ATG5 KDSR NDUFA5 CLASP1 DNAJB6 CCDC141 TNS3 NBPF10 MAP3K20 PTPN2 CXCL12 CUTA ERC1 FHOD3 PCMTD1 CALD1 ESRP1 TRIOBP PRKCH ABCA1 MTDH SMIM5 GASK1B PHF14 METTL8 KDM6A DCX RBIS ARRDC3 ZNF814 RBM33 ZNF106 NBPF20 SORBS3 P4HA1 COL1A1 BAIAP2L1 METTL4 PTCHD1 CAMTA1 PAK6 ACTR6 KMO KCNH2 MFF LRRN4CL FNBP1L ZC3H7B PDE6B MGAT1 SUGP2 BCL9L CENPT PBRM1 ZNF398 DNAJC1 SPOCK2 CD151 RNF19A USP19 HERC4 ARSA ANKRD10 SLC1A3 GSN BAIAP2 ATP5MC2 GOLGA4 ZNF133 SMARCD3 OXR1 ZNF655 ERP27 HAS3 MAD1L1 CDH3 AHNAK GALE FXR2 PDCD11 CAPN15 RCC1 BYSL TMOD1 MROH8 CFAP20DC COG1 MAPKAP1 MYO5A TTC14 STRN4 VPS39 OBSL1 FRYL STIP1 DENND4A CIAO2A MXRA7 ZNG1E TOPORS DOCK9 GANAB ARMCX4 UBFD1 AAK1 LYNX1 RAD50 ENC1 MAP2 PON2 BCL2L13 UQCRB UBE2D3 SLC30A5 RPS3A MRPS21 ZNF19 TRIM72 PHKG2 RPN2 POLDIP2 TTC3 MINK1 BRWD1 ENOSF1 GALNT6 TNXB ALOX12 LGALS3 STK25 CRIP2 RNF31 PIGG MAP3K12 STRC LPCAT2 GOLGA6B GEMIN8 PDE1A D2HGDH RBM26 KIF1B C1orf198 RNASEH2C KALRN SREK1 KCNK10 ENO1 ARHGEF15 OSBPL3 PLXNB1 ARHGAP24 GK5 EIF4E2 ZFHX4 PICALM TFAP4 PTPN3 PAX6 BTN2A1 TCAIM MTA3 SIPA1L2 MYO19 PLEKHA7 UBQLN1 TAT CASP3 DNAJA4 GRIK5 ATP5PF ETFB AP5M1 SNX22 SLC38A4 TNIK MYOM1 STAG3 TAPBP CROCC JMJD1C NPNT ARMC1 COL5A1 GIGYF2 SLC12A4 DNALI1 CAMK2D PHKA1 PGK1 SEPTIN3 PDE7A ACOT11 SLC6A6 CNOT4 PEX10 RBM3 ZNF28 NUDT6 HMCES DMKN CALM2 KTN1 MUC19 EFCAB13 PTPA TOGARAM2 AGPAT4 EP300 PARD3 RHOC CD4 FAM186B USP38 SLC11A2 PPP1R9B EEF1AKMT2 PHF6 NPM1 RPRD1B CCND3 YME1L1 DOK7 PARN CIC FAT4 RABGGTA FARP1 BRWD3 COL16A1 MRGBP KLC3 BSCL2 SLC25A45 POPDC2 SSBP1 CYB561D2 NDST1 HPS3 PLGLB2 DICER1 ZSCAN32 CBX3 MOV10 TRMT112 HAS1 POLR2J3 ARHGEF7 PSD3 ZNF331 MLIP SQSTM1 PNKD CACNA1C IST1 FBXL13 SYNE1 GREB1 PRRC2B PHF7 NIPA1 ITPR3 SF1 CD59 ZNF311 ITPRID2 PUM2 CDC42BPB ERLIN2 RMND5A VWCE ARHGAP39 TANGO6 EIF3L SEPTIN4 PIGP ELK4 RNF214 DDX59 HLA-B COX6B2 RTKN CDC42EP3 MMAB TRAPPC8 STX3 LACTB P2RX1 HEXB TXNRD2 PPARA HMGB2 SYNPO2L RBM5 PTGES GUCY1A1 MARK3 SLC12A6 DOCK4 GRAMD1A CDK17 PTCHD4 OSBP2 ENAH TYMS SLC27A6 IL31RA SYNC AKAP13 ITGA7 ZBTB44 ANKLE1 SIX4 TMEM163 PPP2R3A TRPM2 CCDC34 RPS24 SLC25A51 CPA4 TMEM245 FGF13 IFRD2 EPB41L5 KIAA1549L ZNG1B FAM217B PPP2R5C SMARCB1 PKIG CELSR1 RHBDL1 NCOA4 GSAP TRIM36 TAF6 TSNAXIP1 KRR1 EML1 GM2A CZIB FXR1 HSP90B1 ACTN4 JAKMIP2 EEF1D CBX5 AIF1L DGUOK STK16 TSLIG1 ACTN2 NCAM1 TPD52L1 PCDHGB4 PDE4DIP CENPP DHX9 GALNT16 SLC25A35 UPF3A MPDZ DMAC1 ARHGAP28 ACSL4 PPM1A MTHFD2L SLC60A1 MTUS2 ATXN2L COL9A1 MASP1 DYNC1I2 NSUN5 NOS3 PSPH ZNF888 MRPL22 PHPT1 SCAF11 MAP4K4 ARMCX6 HM13 CDK5RAP3 TPM3 OPHN1 NYAP2 GLP1R ZNF793 COG5 C6orf89 USP6NL ENDOV EIF4H TMOD2 PFN2 STAU1 MICAL3 TMEM79 ITGB1 PKNOX1 PPP1R16A ARMC8 ISOC2 ACIN1 BORCS8 APC2 MATCAP1 ZEB2 PLEC MBD2 SESTD1 SIGLEC14 SGCA UBE2V1 KIAA1671 DCAKD DAAM1 TTC33 MXD3 ANO4 CDS2 CIB1 TRAPPC10 TSTD3P ADCYAP1R1 SYNPO DDA1 UPP1 PPEF2 TMEM63B PHLDB1 CNOT2 CC2D1A SVIL DPYSL3 HPSE TPCN2 EPHA8 TPMT APOM SRP14 TBX18 TMEM40 VAMP2 NDUFV3 ZNG1A TSC22D3 ZNF710 PTPRJ ZNF185 LRTOMT PPP1R3B FAM120C RCHY1 PLEKHG5 SLC4A5 PALM SORBS2 CHRM2 CPSF6 DCLK1 UFM1 TECRL DDAH1 PXDN MIA3 UQCR10 USP34 ZNF226 IGSF6 LENG9 NAV1 PXDNL PRKCZ TMPO PCLO CDC42 TJAP1 ADGRV1 H2AZ2 MORF4L2 CDK15 TUSC3 CLCN7 LRRC49 MRPL19 DMPK TMEM62 ADAM15 GPX8 ARVCF TRDN HELZ ENSA RCC1L EIF3C TSTD2 AKT1S1 PGAP6 HSD17B4 ZFYVE21 PHC2 EYA4 IRAK3 ELP5 RUNDC3B MAGI3 WDR20 HNRNPA2B1 TM2D3 NME4 ERGIC3 AMHR2 ENTREP2 ANKH NCOR2 SLC7A14 PTGIS PDE6A MEGF6 TMEM176B SEC14L4 PPHLN1 EXOC7 DNMT3A TPM1 EPS15 LRP2 GLCCI1 CEP63 HDAC9 GCNT2 CLASRP NEDD4L SEC61A2 OPCML VPS52 MICAL1 FGD6 PPP3CB RBPMS ZFPM1 CACNB1 PRICKLE1 HIC2 NMT1 KCMF1 ZP3 ZNF671 NKTR AP2A1 SPRY4 SMPD4 CASD1 TCF12 SMARCA4 BTN2A2 RAI14 ZNF718

Column: cir-143-1502-s007.xlsx-diff_exon_usage_analysis-Unnamed_1
Genes (1388): RELL2 JMJD6 SEPTIN4 TOR1AIP2 ARRDC2 RAPGEFL1 ZNF814 EPOR CHRM2 GM2A VWCE CPSF6 ANKRD10 CDC42SE2 PLAAT3 TRIM72 CACNA1C RUFY2 TSLIG2 NCOR2 ERAP1 MRPL22 CCDC50 DCAF6 EIF4E2 ERICH1 HBS1L FBXW2 PHLDA1 PPP1R16A PUM2 ENAH IFT74 PKM PCBP2 TPD52L1 TCAIM GRAMD1A MYO5A EYA1 SF3B1 EMP3 RNF150 EFCAB7 ZBTB25 EMC10 DAAM1 ADI1 P4HA1 ALG1 DNAJC21 VPS39 INAVA RASAL2 STIP1 GALNT6 BORCS8 ATXN3 PGK1 ZNF398 ZDHHC22 POLDIP2 LEPROTL1 USP38 MEGF6 PIGF TPM3 GLS GIGYF2 PBRM1 C12orf43 PACS2 FRMD3 PDLIM3 ETFB ENY2 TUSC3 NDUFA2 SCLT1 PCLO FHOD3 CLASRP PRR12 NR4A1 TMEM45B SLC25A29 HOOK2 NDUFA11 PAM SBNO1 PRKAA2 HMGB2 CCDC81 LGALS3 FERMT2 DICER1 CAPN15 MASP1 VRK3 CLASP1 NLRP9 ITSN1 SMARCD3 DDA1 JMJD1C HMX1 NSUN5 APLP2 RPS24 PRICKLE3 C15orf40 NOMO1 PDE10A PRDM2 RMND5A PDLIM5 SLC4A1AP ITPR1 UGP2 UCHL5 CC2D2A NUDT16 SORBS3 HIPK1 CLTCL1 FSD2 UBR5 UPP1 HAS1 ARHGEF15 TNIK QKI CENPP VGLL4 CELSR3 TIPRL PNPT1 TIAL1 ERC1 VXN CD4 CCDC34 AKT1 DMD AQP1 EPB41L4B IGF2 SQSTM1 EPHA4 AGFG1 IRAK3 GREB1L ABCA1 DNAJB5 TEAD4 MTUS1 PHF6 RAD50 PPP1R12B XPO4 TP63 SMIM19 CDK2AP2 BMP6 MTMR7 VAPA GSE1 ARMC1 SEPTIN2 ZNF28 SYNPO2L AKAP11 MAP4K4 DMAC2L NEDD4L PSMB10 EEF1AKMT2 N4BP1 TMEM163 DNAJB6 HDAC9 PHYHD1 SORBS1 MXRA7 PLXNA4 ABCA7 MTCH2 PTPA FBXL12 SCP2 PRIMPOL ACOT11 HPS4 DNAH17 ABI2 TMEM125 SLC12A4 ACTN4 ANKRD46 PPP1CB COX6B2 ZBTB41 MROH8 SMARCA4 HOOK3 ITSN2 RTN4 CITED2 TRHDE INKA2 MBD2 TMTC4 GABRA2 TRAPPC10 DYNC1I2 LRP8 TBX2 MOBP ENOSF1 USP6NL NMT1 LRRN4CL KIF13A CDC14B ILDR2 TNPO1 TMEM9B PHF7 RBFOX2 TSLIG1 PHACTR3 GET1 PPP1R1C CUX1 ARHGDIB AP3S2 SC5D ARHGEF7 CCNL1 CAMK2B FAM186B SON ACTR6 ATG13 HELZ ACYP1 ZSCAN9 RNF31 ADAMTSL2 ARHGAP39 JADE1 CXCL12 KLHL32 DGKG SLC26A9 IPO13 FNBP1L CAMTA1 GALNT15 RARA RPL28 PRR19 EPN1 LDB3 NPIPB15 CENPN IST1 TPGS2 MYH6 DDX17 THAP4 GREB1 NMNAT2 LRRC51 PALM DOK7 SMARCB1 FAM217B KALRN ABCA5 PDLIM7 MAP1S SHANK2 PIGO PURG SLC27A6 PEX10 MAGI3 PDK2 EYA4 RAI14 KLC1 SCMH1 MGAT1 PHF20L1 PXN DST CDK13 USP28 TNS3 AGPAT4 UPF1 VSNL1 LACTB USP48 BRWD1 KLHDC10 MLF1 AFAP1 ECHDC3 UBB FKBP7 TOR2A ZKSCAN5 ERP27 GRIK1 IKBIP PCP2 MOV10 XYLT2 TLR3 SNX4 TXNRD2 COL21A1 ENTREP2 PCSK7 NKTR SLC38A4 RBPMS MAPK8IP3 SRRM4 KIAA1671 DNPH1 TTC14 TPMT SLC6A6 ESYT3 CBFA2T2 WASF3 ST7L ECT2L DBT STK25 CYTH2 USP19 ZNF226 SPNS2 VMA12 TLCD5 GBE1 DHX9 TTC33 TMEM87B RNASEH2C BYSL ARVCF ARHGAP9 GASK1B PPP2R5C CNOT11 CELF4 R3HDM1 NOS1AP SSBP1 ADAT2 NIPSNAP3B BRI3 DOC2A STRN4 NMNAT1 TSC2 SYNCRIP PLEKHG5 CBX5 PHKG2 UPF3A CNKSR2 FGD6 SMIM5 TERF2 HIC2 PGAP6 LMO4 SACK1C ARF1 IL17RB AVL9 ABCC5 DNAJA4 DDR2 LRRC37A NPM1 HEXB CELF2 EOLA1 DNM2 MRGBP SLA2 IFNAR1 SRA1 STRA6 WNK1 MYO5B RPN2 ARHGAP24 ZNF671 TRIM36 ANKLE1 MDN1 ATP5MC3 TCP1 HPSE AP2S1 ELMO1 ANTXR1 SEC61A2 DIDO1 RALGPS1 TPM2 PPFIA2 ATP2B4 BTBD9 CDH18 CBX3 SLIT3 ARL13A ATP7B C1orf198 CASC3 RAB15 ITPR3 LRP1B ZNF106 FMC1-LUC7L2 AIG1 TMEM62 RBM26 MAPK9 PCMTD1 EHBP1 TFRC RUVBL1 CRTC1 LRRFIP2 USP34 ZFPM1 TMEM40 SEC14L4 RCHY1 MEIS2 SYNPO HERC4 ZNF280D STAU1 CLDND1 LNX1 GFM1 CLN8 VKORC1L1 CDC42EP3 DIP2A STAB1 PITPNA AJUBA TMEM176B ARSA METTL8 RABGAP1L EIF4H POLR3H NBAS BCAR1 SYMPK PTPRB LIMS2 UGGT1 PRSS23 TPRG1L EPHA8 GRID1 ASXL1 ACTA2 CUBN ATP5PF STRIP2 AGAP3 PPARA HIPK3 LRRC49 NASP POLE2 MCFD2 ZEB2 DVL3 OAZ2 SNCA TNFRSF21 CENPT ALOX12 SETD6 RABGGTA HNRNPA2B1 TMOD1 TRAPPC1 ENDOV PDE7A PPP3CB BAP1 TFB1M CLASP2 POLR1D CPA4 EPS15L1 CCP110 SIGLEC14 RGS3 ZNF133 VIRMA ANKS1B AMHR2 TAOK3 FXR1 TTC17 EPB41L5 NEBL COL9A2 KCNK10 DEF8 SH2B1 KBTBD3 CDK5RAP3 PTGES ENO1 RPL15 BAIAP2L1 SAFB JAKMIP2 LYNX1 SYNE1 KHDRBS1 UFM1 PHRF1 MAGED1 RAB11A ACBD5 RTBDN PON2 CIC ATXN1 MICAL2 AARD DPYSL3 NFX1 ABI1 CDC42BPB CZIB SEPTIN6 CCND3 SIRT5 ABHD18 SNX6 GATA4 DMKN KDSR VWA2 TNKS2 TMCC1 GALNT16 CDS2 SLC60A1 VPS13C EXOC7 NPC1 TNRC6A FUS TFAP4 COBL PARVA WDR20 PLTP FGFR1 NRN1 STAG3 TNNT2 RNF19A TRAPPC8 HOPX SLC7A14 EML4 PTPN3 ZNF710 BTN2A2 CCDC9B ALG9 GCNT2 ABLIM2 RBM3 HMGCS1 EXO1 CSNK1D ISOC2 RNF214 CDK15 SIPA1L2 PTPRS DDX3X PHF19 MYEF2 CSNK1E SCAF11 HPS3 PPHLN1 OBSCN HMCES TCF12 SENP7 MSH2 ZNF75D KRT8 NBEAL2 TUBB6 MCUR1 DPP9 SLC27A2 TMPO FLT1 SEMA4B LHFPL1 AP5M1 METTL4 CAB39L SSBP3 BSCL2 ZDHHC15 EPGN DNMT3A ADD1 CALD1 RTN3 C2orf68 PHYHIPL H2AZ2 MID1 CCDC141 MARK3 NAV2 MFF CDH3 FUBP1 ZFTA SLC25A3 SLX4 TMED10 LMTK3 C22orf15 SPSB1 ELP5 ZNG1E NSD2 ZNF431 KLC3 FAT4 DMTF1 SNX1 UQCR10 KCNH2 FAM13C RBMX RNF220 MRPL19 DMAC1 ERBB4 PLPPR4 HMGCL GOLGA6B CCDC9 CP DIPK1A ATG5 AK9 NCDN PHC2 NUP98 PHYHIP PSD3 MMEL1 DGKI GRSF1 SLC25A51 EFCAB13 TLCD4 SLC25A14 KCNK15 UBE2D3 WDFY3 KDM6A TRAK1 PCDHA10 RNF7 ZBTB44 POLR2B CLSTN1 WTAP ARRDC3 NR2E1 BSDC1 SAAL1 MEI1 TRMT112 LRRFIP1 WDR76 SREBF2 ATP8B1 ZNF185 PTPN2 ARHGAP28 RANBP3 RBM5 MTDH ZNF738 SYNGR1 TARDBP POPDC2 BAIAP2 ADAMTS17 FAM120B MATCAP1 PPP2R1B OPCML KIF22 TJP1 FLNB NUDT6 SLC38A10 OPHN1 TSC22D3 CLIC5 PCF11 SBK1 CELSR1 TRDN RBMS2 RD3 SLC3A2 PPP1R9B KIAA0825 FKBP5 PRICKLE1 HECW2 HEATR1 ZNF561 FGF13 DHRS4 SPOCK2 NOS3 CHADL PARP1 EHD3 FARP1 NDST1 DCLK1 TTC21A DNAI1 MYOM1 FGFR3 FRRS1 DNAJC1 SREK1 ZNF718 MAP9 PSAP DCAKD TSTD2 ASPH LPCAT2 ANKH ERLIN2 GALE PDE6A MXD3 BBS7 ADAM15 MYLK RPRD1B YRDC YME1L1 MINK1 C6orf89 LIN28B UQCRB ARHGAP45 PDE3A PCGF3 NPIPB11 PPP1R3B SYT13 GSN TAT KATNAL1 SEC22C GCLM EPHA1 CEP350 RHBDL1 BRSK2 NME4 TMEM63B ARK2C SGSM2 PIP5KL1 GABRA6 APC2 TMEM79 TECPR1 TMOD2 MYO16 CLCN7 ANAPC1 TJAP1 NAP1L1 AGPAT5 NFE2L2 UNK SEPTIN3 ZYG11A STT3B CYREN FAM193B CYLD CD59 CC2D1A EPHA5 PELO MYH9 DDX59 TXNRD3 HM13 CUTA MATCAP2 CAMK2D TPD52L2 PXDN IGSF6 LPCAT3 ZMYM3 ITGB4 NYAP2 ZC3H7B CNOT4 ITPRID2 HUS1 GLP1R LRRC37A2 VPS41 GSAP PLEKHG4B TMEM63C STK16 RBIS GOT2 LRP2BP ATP5MC2 PTPRK PLCB3 PRKCH SRCAP PPP2R3A NNT MSRB3 MYO1B SVIL EPC2 CCDC32 TMEM74B PTCHD1 CYP4V2 MKLN1 GPATCH2 ZRANB3 SLC35B3 UTRN PRKAR1B MBD1 EEF1D RBM33 IGF2R MAP3K12 TBX18 ADCYAP1R1 DZANK1 PRX GRB2 BEND4 IMMT KCTD17 TM2D3 DTNA HSBP1 GANAB PREPL PHF10 NAV1 ACTN1 MCM8 MXD4 TP53RK RNH1 RPL36A PDE6B CACNA2D3 TFEB PHLDB1 UNC13B SHROOM4 ZNG1B CASP3 HNRNPA1 CDK17 PPEF2 CFAP20DC RUNDC3B PRPF38A ULK1 EFHD1 GYS1 TMF1 TACC2 COL1A1 ASB1 CIAO2A CTNNB1 SF1 BAIAP3 COA1 FILIP1 SYNPO2 NAP1L4 CTTN ANKRD36B NDUFV3 HNRNPC MAP6 MIA3 SAMD4B MEF2A STRC INF2 MTMR12 MICAL3 SCAND1 SMG7 POMGNT1 EP300 ACOT2 ZP3 CMBL ZNF143 FRA10AC1 LTBP1 OSBPL1A RAPGEF2 KBTBD12 SH3GLB1 NCAPG CDH12 MORF4L2 KIAA1549L C2CD5 AHNAK HAS3 VIPR2 FER1L5 PARN UBE2V1 RNASEH2B CALU MLIP C6orf132 ADCY3 FRYL GLYR1 MKKS P2RX1 LAD1 REPIN1 BEST1 APOBEC3F GFOD2 RTKN PNKD WDR33 LMO7 TOGARAM2 LAMB4 CDH8 CDH23 KIF20B TMEM245 CCDC57 LRPPRC MYO18A GDF9 ORC4 GK5 FHL2 SRP14 MEGF8 ST8SIA3 RHOC DHRS2 TSPAN11 ENTREP1 TPM1 ARMCX4 CFLAR ARMCX2 PPM1A HMGN3 SBNO2 ERGIC3 TSPAN10 FXR2 BTN2A1 GPR161 MFAP3 FREM1 TECRL S100A13 PTCHD4 MTHFD2L NDP NAT10 PKIG SLC25A35 KY PLXNB1 SLC1A3 PPIP5K1 ZNF680 FBN2 GPR68 POLR2J2 RPS6KA6 SAP30L ZNF326 CFC1B NELL2 KIF1B ATF4 DENND4A MACROH2A1 CTNS NECTIN2 DMXL1 MYPN DMPK KATNAL2 PARVB MIF4GD CSDE1 ARHGEF10L ZNF285 PDE1A SGSH TCERG1L WDSUB1 ETNK2 ARMCX6 ITGBL1 RPL37 ZNF19 MAPK1IP1L OBSL1 ATG7 MTA3 DCX ABCB8 ZNG1A PGM1 PPFIA3 PRKCZ ZBTB20 PFN2 TULP3 TSNAXIP1 NRP2 SERPINB9 DGUOK CORIN UBQLN1 TVP23A MLANA IL31RA DNAH11 PFKFB2 CNTNAP3 CNOT2 SLITRK6 MAP4 LRRC8C FAM161A BRF1 SLC30A3 ITGB1 NRAP SHISA9 UBAP2 JMJD8 MXRA8 NUP93 EFCAB11 SGCA EIF3L PI4KB RGS5 CCBE1 CLGN ACSL4 RMC1 CALM2 CYB561D2 KCMF1 C4orf46 LAMB3 PXDNL PDCD11 ZNF793 SLC25A45 MUC19 SPTBN1 COG1 AAK1 SSR1 AKT2 AZI2 PML ELK4 ZFYVE21 MFGE8 NEK7 SNX22 SYCP2 FRAS1 TANGO6 MLLT1 KIAA0319 GOLGA4 CROCC NUMA1 BCCIP SPRY4 IFRD2 LMNA FHL1 PALS2 EML1 MLH1 GLCCI1 PKNOX1 ICA1 TPR ELP4 SESTD1 AK3 IRS1 RBM23 PARD3 ZSCAN32 PCDHGB4 BDNF ATP6V1C1 PSME4 LEMD3 TOPORS RPS3A ARMC8 NMRK2 PTGIS PTPRJ NPDC1 ST7 ENSA NEK11 SLC12A6 GEMIN8 LDLRAD4 GRK4 RNF123 DCUN1D5 HSPD1 NACA TM9SF3 MMAB SLC25A22 TJP2 SIX4 VCAN GPX8 MPDZ PIK3R4 ZNF888 ANKRD6 TTN QRICH1 XDH UCKL1 MAP2 FN1 SLC11A2 ENTPD1 CRIP2 ZNF600 ACTR2 MAPKAP1 CDC42 ATP5IF1 BCL2L13 ULK3 FERMT3 DDAH1 ENC1 CPSF4L ATP6V1C2 C9orf72 INPP4A OXR1 ZNF331 FBXO22 PSPH DIXDC1 CAND1 EFHC2 MTUS2 CD151 DLG2 DHRS4L2 CD47 DOCK9 ATP5F1C PIGP SCN2A NPNT ZNF232 ACIN1 MICAL1 MAD1L1 KRR1 CRIPT PALLD NDUFA5 ACTN2 FAM120C ATAD3C EIF3C ITGAE SYNC XIRP1 SMAP1 NHSL1 SLC4A5 PHPT1 AP2A1 UBFD1 OXA1L CREM DNALI1 TXNL4A SPTAN1 UMPS ATP2A2 SORBS2 FMO2 ANK3 DONSON PDCD6IP PHKA1 PHF14 MAT1A TTC3 TNRC18 HSP90B1 KANK4 MBNL1 TMEM87A SPPL3 ZNF286A SCN5A CASZ1 IL17RE NIPA1 EPS15 MTMR10 FLNC KCNQ5 FBLIM1 AKT1S1 ATXN2L COX20 CEMIP2 COL9A1 TMEM178B MAGI2 AIF1L MPRIP STX3 KTN1 NBPF1 DOCK4 COL16A1 IDH3B TRIOBP GTF2H5 ABLIM1 SLC30A5 AKAP13 SCNN1G TBC1D4 CASD1 COG5 TRPM2 VPS13D ZFHX4 TAF6 NOSIP PAX6 STN1 THADA HSD17B4 CIB1 FLII XKRX PVR ZNF346 PLEKHA1 OSBPL3 MRPL35 GRIK5 ITGA7 TPCN2 ZNF655 LRP2 D2HGDH UBAP2L TYMS ZNF322 ALS2 GLIPR1 AGL COL5A1 CEP63 CATSPERE LRBA BCL9L RCC1 GUCY1A1 CACNB1 FBXW7 H2BC18 RBM25 SLC7A2 PDE4DIP PIGG MAGED2 PLEKHA7 MMS22L EVC2 CHRD ESRP1 SLC66A1 FBXL13 PICALM SUGP2 NIT1 CHD5 OSBP2 BRWD3 ECH1 BACH2 VAMP2 MYBPHL PPFIBP1 ALG2 KMO COPB2 MED12 UBR4 MACF1 SMPD4
